Paper: PMC10977041
Gene lists read by software from the paper's tables and supplementary files (Rummagene). Names were converted to human gene symbols, whatever the organism studied; row order is not kept.

Column: crc-23-0090-s04.pdf-0-Gene_name
Genes (13): FBH1, FBXO2, FBXO24, FBXW8, MARCHF2, MNAT1, NEURL2, NHLRC1, RNF112, RNF32, RNF5, TRIM63, UBE4B
